Paper: PMC10176850
Source: Rummagene, which extracts columns of genes from supplementary tables. Genes are given as human symbols even where the study used another organism, and not in the table's order.

Column: 12943_2023_1785_MOESM8_ESM.xlsx-Table_S1-Unnamed_2
Caption: Supplementary Material 8
Genes (682): FAM193B, RXRB, CCDC167, SLC25A6, GRB2, EIF4G2, GCDH, DCTN1, RBM42, ISCA2, NTN4, FJX1, INO80E, HINT2, HTT, SART3, SNX19, SLC25A22, ANKRD10, F2R, PHRF1, SUCLG2, POMGNT1, INTS11, AGAP1, DNAJC30, PPP1CB, ARHGAP21, RTN3, SERINC3, NID1, PSMC3, PLXND1, SMAD7, COL18A1, FAM168B, PRKCSH, ZC3H18, SF3A1, GID8, LRSAM1, CTTN, ETF1, USP9X, ADAMTS2, HECTD1, TM9SF4, TALDO1, PBXIP1, ZFYVE27, PDLIM7, ZNF609, SCARB2, RAE1, PNRC2, UBN1, ATG101, CASP9, PPP1R13L, ORAI3, POLG, DST, CCDC137, PCNX3, SORT1, NCBP2, NDUFAF5, ANKRD52, UGGT1, ZNF672, TMEM158, TKT, PLEKHA6, DCTN3, TYSND1, CAMK2N1, MICAL2, HSD11B1L, MSL1, RCN1, PLCG1, EPHB4, PCCB, TRMT2B, RFNG, RBCK1, OGFRL1, ACSL3, CEBPB, CCT5, NOPCHAP1, C1orf174, BAG6, FDXR, PCSK7, INTS1, SCRIB, FASN, AP1B1, PTPRF, STX2, ATPAF2, SMARCC2, ITPKC, TBC1D13, VPS53, HIF1AN, EDC3, COL4A5, TBL1X, ACSS2, MED13L, MT-ND6, ZHX3, ADAMTS14, PET100, TMEM134, DCAF16, TMEM40, ATRIP, AKAP1, SCRN1, RIN1, NT5DC2, LZTS2, DYM, DPH3, SHMT2, MRTFA, RPS6KA2, MMP1, THBS2, AHNAK2, WARS1, STIM1, FN1, PGAP6, NEU1, RPLP0, HEXB, ACAA1, GSDMD, FAHD2A, PTK7, ELAC2, SLC4A2, REXO1, OGFOD3, TRAF7, AGRN, FLYWCH1, EPB41, TMED9, PANX1, CTSB, POFUT1, FAAP100, SCO1, PPRC1, PIGG, KDM2A, NID2, DVL1, DLC1, ARPIN-AP3S2, PXMP4, CHFR, CCDC9B, FAM53C, PAK2, ARFGAP1, EIF2S3, MTR, GAS6, PRCP, TENM2, FAM120A, POMT2, SRRT, TNFRSF14, UBAP1, MMP14, GALNS, HDAC6, SH2B3, IGF2R, TAF8, LONP2, NUDT19, ECE1, MARCKS, TRAPPC12, POLR1E, CD151, CTSD, COL7A1, FKBP10, YAP1, MID1IP1, LMAN1, ZNRF3, RHOBTB3, MARK2, SLC35A4, DCAF11, LRIG1, FAM89B, ARAF, LETM1, FAM50A, CTSA, DCTD, PHF20, TBC1D16, ZNF655, CTBP1, RTEL1, IQGAP3, CDC42BPB, DYNLT1, MVD, NETO2, TAP1, TFIP11, MICAL3, SERP1, TSC22D1, CCDC22, ASB9, TAPBP, TMEM265, MACF1, DSP, DHRS4, GPR176, PARP14, RNF20, MEGF8, SNX21, ARHGAP1, CPSF7, ANKRD9, COIL, KRT8, ANAPC1, SMYD3, TMEM59, INPP5A, ELP1, MACROH2A1, METTL27, TARBP2, FADS2, WASF2, BRD2, ABCA2, PLOD3, NIBAN2, GDNF, NIPAL3, HDGF, GOLIM4, ADAM9, PKP4, EEF1D, DBNL, TNC, MMS19, TRIB1, CELSR2, TATDN2, TMEM219, TRAM2, RPS2, IFT20, NUP88, BCAS4, SELENOM, ME3, HIGD2A, SLC16A2, GTF2H4, SLIT3, ZDHHC8, EFTUD2, PNPLA6, ISG15, ABL2, SPG21, ACOT8, SPTBN1, MAN1B1, CPNE3, ADIPOR2, FERMT1, SLC25A23, ACAD10, CANT1, SZRD1, SUMO3, RABEP1, ATP5PO, EPG5, ECD, GALNT10, ARHGEF17, DENND2B, OGFR, FBXL19, PRKCA, PNPLA2, QSOX1, BIRC6, MBOAT7, EPAS1, SKI, AKR7A2, UTP4, EMC8, SCARF2, POLE, TWSG1, STUB1, NOC4L, RPLP1, KIF21A, EMC10, NFE2L3, TM9SF3, CC2D1A, CDC27, ARAP1, LANCL1, CBX1, AJUBA, GCAT, MYDGF, TRAPPC10, NACC1, CASC3, TRIM28, ITGA6, ATP13A2, LIMD1, CHST3, SLC2A6, CCNF, COLGALT1, RAB1B, ACTG2, SUDS3, AP5B1, MCAM, MAPKAPK2, ECSIT, MGRN1, ZNF496, ATAD3B, NSUN2, TOM1, MFHAS1, LETMD1, GPAA1, MBD3, COL6A1, ZFAND3, NEDD8, CNN2, MTSS2, FAM20C, STRBP, MARK3, MAP3K14, CREBBP, NDE1, DYSF, PEX26, CBFB, RAC1, ZNF687, NBEAL2, GON4L, AACS, RAB32, ENTREP3, GIPC1, ANKHD1-EIF4EBP3, SNRNP200, PARD3, CNTROB, DOP1B, CLIP2, RNF123, BMP1, IL17RA, HARS1, DDX46, GTF3C1, PLOD1, RPSA2, RPL9, ADAM15, KMT2A, RPS29, FOXK2, IGF2BP1, AKT1, SHISA5, HSPG2, PYGB, HMGA1, DYNC1H1, CIT, PA2G4, FBXL6, MEAF6, CPSF1, CAPN2, RAD9A, SPG7, FBXW9, APOL1, OLFML2A, UBL7, PDCD11, IGSF3, SMARCAL1, KMT2D, YY1, EML2, TIAL1, YARS1, EP400, ALDH3B1, RNF157, TMEM54, SH3BGRL, NCDN, SIN3B, ARL4C, WIPI1, RBM18, SPON2, ATP6V0E2, NDUFB7, PTGFRN, MGAT1, MEGF6, SAMHD1, DMAC2, GEMIN5, DRG1, SELENOO, SLC16A3, GSR, GCN1, MOXD1, GPI, PACS2, MDM4, TGOLN2, NECTIN2, ADAM19, PLD2, XYLT2, KRT80, MED14, KCTD2, P3H1, NSD2, ADSS2, PABPC1, RAB3GAP1, PJA2, SP1, SLC4A1AP, WBP2, DGKZ, DBI, ADRM1, TENT4A, CPZ, GORASP1, RBL2, FBXW5, WWC3, CLU, UQCRC1, AIG1, IGFBP6, MKNK2, CUEDC1, GTF2I, CUL7, NELFB, LAMB1, COL4A2, ZFX, SMO, FHOD1, RPSA, ZNFX1, EIF1, RFT1, LBH, MYO18A, POGLUT3, STK11IP, SEMA3B, F11R, PSAP, NDUFB5, LZTS3, RPS3, C3, SMAP1, UHMK1, SRCAP, WIZ, NADSYN1, AATF, COL4A1, CELSR3, PDXK, NBAS, SPOCD1, GAA, TAX1BP1, PITPNA, SUMF2, ACTN4, CS, SERINC5, TOR4A, SEC16A, MANBAL, NELFCD, H2AX, CDC37, RPS9, CD59, RAVER1, NUDT3, ANKH, ATG13, KCNMA1, EPS8L2, RNF5, SLC41A3, ARMC9, H6PD, MPRIP, PIGQ, SDF4, OSBPL8, FARP1, AFF4, ATP6V1F, CTDP1, SLC27A1, CREG1, HELZ2, SEZ6L2, DIAPH1, KXD1, ATP2A2, COQ4, APEH, ATP5MK, MAP2K3, ESYT2, ITGA3, STK32C, RPS6KB2, MXRA7, MID1, GNAI1, SNTA1, ATP5F1B, LTBP3, LRP11, RPL13A, CYBC1, FGFR1, PPP2R5D, GGCX, PTPRK, CERCAM, PDGFRB, NAV2, SAPCD2, PLD3, CPTP, SON, RNF213, CEMIP, MYH9, PPP6R2, TMEM141, NCOA5, SOX9, RPS6KA1, CEP192, CABIN1, SPATA20, TMEM187, GALNT2, TUBGCP2, FURIN, LOXL4, GPR137, ARIH1, UROS, TCOF1, CDK10, LRP1, IRS1, LOXL2, TUBB2A, SCPEP1, POLRMT, WDR77, MCFD2, TKFC, RCC1L, SLC3A2, KIF1C, CINP, RERE, PIP4K2B, ZNF697, ARID5A, RCC2, SLC35E1, CCNG1, CDV3, FBXL15, MRC2, MMP15, SHC1, ERC1, PC, NPLOC4, SAMD1, PXDN, PRR7, URM1, AKIRIN1, CLCN7, LRP10, TFAP2A, SPOCK1, NIN, NEDD9, ADGRE5, SNIP1, SMARCC1, ATXN7L3B, ARFGEF3, ERLIN1, AMPH, DGCR6L, MYBBP1A, RASGRF2, VPS26B, DOLPP1, PYCR1, SCAF1, SLC25A38, FMNL1, ACBD3, JADE1, LRP5, MICOS13, DESI1, SIN3A, COL5A1, DDR1, PIAS4, SLC35A2, CTU1, CD70

Column: 12943_2023_1785_MOESM9_ESM.xlsx-OE_EV-Unnamed_6
Caption: Supplementary Material 9
Genes (43): SH2B3, TRIB1, POFUT1, ARAP1, SH3BGRL, NUP88, LETM1, LZTS2, ZNRF3, RCC1L, TMEM187, HDAC6, TARBP2, PLD3, UGGT1, EMC10, REXO1, RBL2, KMT2A, NTN4, DST, AACS, ENTREP3, TM9SF4, RAD9A, ELAC2, ZNFX1, AGAP1, IGFBP6, COL4A5, WIZ, COL4A1, ZNF609, FBXL19, NAV2, ARPIN-AP3S2, SERINC5, HELZ2, BAG6, SEZ6L2, DYNC1H1, CCDC9B, NSUN2

Column: 12943_2023_1785_MOESM11_ESM.xlsx-DOWNREGULATED-Unnamed_2
Caption: Supplementary Material 11
Genes (280): COMMD3, MAP3K2, POLR1G, DGKQ, ATP2B1, CPS1, RPL13, KIF2A, STOML2, SIRT2, TFEB, IMPDH1, INTS13, HID1, MTMR12, FIGNL1, MEX3A, ISOC1, USP9Y, DUSP15, IVNS1ABP, TPP2, PSMG4, QTRT2, PCDH7, IGSF3, CYRIA, TBCC, ARPC4, MFAP1, MAPK1, LPCAT2, SEC23IP, GNG7, CCDC117, EHBP1L1, FGD4, PPP4R3B, IRS1, SRRM2, VPS26C, ATG3, RALGPS2, PSME3IP1, MARK3, ZBED6, UBE3A, ZNF696, FMO2, PRKCA, ERICH1, PSPH, CCPG1, ATP13A3, WASL, COA6, PPFIBP2, CFDP1, CNOT10, BAG3, TUBB1, NUBP1, GCC1, ZSWIM8, APOBEC3B, PIP, SAMD11, PRRC2A, SLC39A6, RPRD1B, LTN1, TMEM87A, CLYBL, SNAPIN, ZFP36L1, HEXIM2, TRIM26, NEO1, MCRIP1, CLTA, ENPP4, PMM2, EDRF1, LPP, IFRD1, PDS5B, MCTS1, LRIG3, BLVRB, PLD3, MACROH2A2, CCN2, SUCO, ARIH1, GBP2, PTPRG, PIP4K2B, MTMR2, PPP5C, DERA, BET1, S100A6, ZFTRAF1, IRF3, ZBTB11, NDUFA2, CHID1, PSMD14, MED20, BORCS8, PEAK1, PLCB1, FRRS1, MIB1, NOLC1, DLG3, FAM107B, UBE4B, RPL22L1, AKAP11, CORO2A, CSNK1A1, HDAC6, UBE2L6, RPS24, ANK3, SORBS2, DMAP1, PHACTR4, MAP2K2, RAD54L2, AGXT, ARHGDIB, FHL3, ABL1, NME2, ZSCAN2, SZRD1, MOCOS, FGA, VAMP2, TMSB10, CDK9, CEP44, IL17RA, PLPP3, MTO1, RBM28, DPP3, WAPL, KAT5, CKB, PPIL2, LCP1, POLR3F, DPYSL4, PATZ1, PRUNE1, EXOC6, TASOR, PGGHG, REPIN1, PRDM16, WIPF2, MRPL13, INHBE, PPP2R5A, SDC4, PPFIA1, PDXDC1, LRCH3, CSNK1E, RGPD5, GALE, FAH, RAMAC, GNG5, SART3, GMDS, PRPF18, LYPLAL1, STX18, UBE2M, SEMA4B, PIAS1, MTRR, MRPL48, PDCD2, CCNL2, NFX1, ESRP2, RAPGEF6, GNPTG, LANCL2, GLTP, CCDC9, CHEK2, PLS3, ZNF217, MZT2B, FOXK2, C18orf32, AZGP1, SLC35B3, ALDH1A2, BOLA3, THUMPD1, ATG12, BUD13, GSPT2, CDC26, TBCA, SERPINF1, ACO1, ATPAF2, ASCC2, KIAA1143, ZNF414, ZNF93, PRDX2, MRPL22, TCOF1, EIF1AD, PITHD1, KLB, IST1, DNAJB1, BROX, TRIM33, MUL1, SF3A2, GPN3, DNMT3B, CNOT3, ABCC1, QTRT1, GAPVD1, SLMAP, DPH5, NPEPL1, UCHL1, STK24, FADS2, LMCD1, OCRL, LAMP1, RWDD1, NUP155, POLR3B, IPO8, PPP1CB, TFAP4, ZFP36L2, MICAL3, ADGRA3, HSF1, CNOT7, EP400, PCYT2, TOM1L1, RAN, SCRN1, SYNPO, SDAD1, PHC3, HCFC1, SYNGR1, TTI1, CHAF1A, CAMK2G, PPIP5K2, RPL8, SCYL2, MIEN1, ST14, TMT1A, PTER, ANKRD46, ABCB1, ZPR1

Column: 12943_2023_1785_MOESM11_ESM.xlsx-UPREGULATED-Unnamed_2
Caption: Supplementary Material 11
Genes (298): AGK, MIEF1, ASAH1, PTDSS1, FADS1, IDH3G, BRI3, GMEB1, GYG1, MTX2, KBTBD2, MAFF, ATP1A1, MCAT, LUC7L2, YBX2, SOAT1, DYNLRB1, TOMM34, RPS23, DPY30, SMTN, FXN, F2, SRPRB, MAGT1, TSKU, GGH, GREM1, TRIM27, RP2, ARL1, SLC39A1, CRLF3, RAB9A, PCNX3, ATP6AP1, APP, GLRX5, REEP4, TTC17, TRAP1, L2HGDH, N4BP2L1, NEK9, ATP5F1E, TFB1M, PLCB4, ATP5F1D, TUBB, NDUFA6, DGAT1, MXRA7, SAMM50, TMX4, MGST1, PAFAH1B2, MRPL42, NUBP2, ONECUT3, ZFP82, TPRKB, GORASP1, MRPL58, MRPL14, GOSR2, GLB1, TCF25, ENO2, POFUT2, GINS2, RPL37A, NUP205, TUBB4B, PNPLA4, RAB14, ZNF346, SEC22B, UQCRC1, WDR55, EMC2, BSDC1, GATD1, TMED7, TMEM59, ELK1, KDELR1, PER3, LRRC41, PM20D2, ALG8, CARD19, HSDL1, RPP30, LAMTOR3, ZBTB40, SCAMP3, NECTIN3, CD59, DCAF15, SPTLC2, NUMA1, PDK2, PDE12, MX1, PLCH1, PPIF, GLMP, BPNT2, WFS1, SLC7A5, ZCCHC4, RLF, ONECUT2, GNB1, SCAMP1, MRPL43, ARL6IP1, PDSS2, SEC23A, DIMT1, OBSL1, ARHGEF11, KXD1, HBA1, SLC25A4, PRDX4, JMJD6, CENPS, TMEM14C, TPRN, ITGA3, RPN2, B3GALNT1, ZNF358, PYCR1, HIP1R, LSM3, DNAJC2, CSPP1, KIAA1191, LGMN, SLC25A5, METTL14, WDR36, MCU, RAP1A, AP3S1, UBQLN2, ZFP30, TMED3, APMAP, DSG2, TAMM41, CSTF1, NDUFA3, DNAAF10, MCM3, CYB5R1, RPL36A, BCR, POLE2, SLC25A3, SLC39A14, CHMP6, KHDRBS3, TIMM10B, PIGU, GALNT4, CEBPB, SDF2L1, RAB5A, MED11, GLCCI1, ICOSLG, SELENOM, TAF1C, ZC3HC1, MX2, SGPL1, HYPK, CYP51A1, PPOX, MED9, H2AZ2, GPC6, APOE, SLC2A1, ITGA6, COG2, BRAF, SGCE, SENP2, TUBB2A, THEM6, PPP1CA, MRPS6, POP5, ZBTB34, HDHD3, GPAT3, ATP6V1E1, CD58, CD151, PINX1, DSC2, YIF1B, UGT2A3, RPA1, RANBP9, RBM41, RNF10, SPTLC3, MBD1, VAMP3, MT-ND1, SLC25A10, SS18L1, YWHAQ, MCUB, TM9SF3, ABCA1, ALYREF, DCAKD, TMEM258, E4F1, CDC45, TTC39C, ANAPC7, PLOD1, LNX1, NCBP3, UBE2G2, RBSN, ALG6, SLC39A11, P4HA2, L3HYPDH, TMEM33, CNIH4, HMG20A, L1CAM, ADCK1, FN3K, NCSTN, CCP110, NDUFB10, SMAP1, CD109, MTCH2, NT5E, TJP3, H2BC26, COPE, RAB23, SH3BP5L, HFE, APOBEC3C, GALC, USP46, ERGIC1, PTPN3, GON4L, SLC26A2, MCM2, NOP10, NECTIN2, PER1, SH3BGRL, ZNF384, COL12A1, NDUFAB1, DGLUCY, MYO3B, DCTN3, COQ8B, UNC79, SYNJ2BP, TMEM201, APC, CRAT, CYB5R3, FLYWCH1, CYP20A1, MORF4L1, SLC7A6, H2AZ1, PGRMC1, LZTS3, GPX3, PMS2, RPS15A, PYCR3, PTAR1, KYNU, TMEM132A, CTNNAL1, NSUN7

Column: 12943_2023_1785_MOESM10_ESM.xlsx-Table_S3-Unnamed_1
Caption: Supplementary Material 10
Genes (5): IVNS1ABP, PDIA4, RCN2, CCDC9B, CHTOP
